Paper: PMC4845146
Source: Rummagene, which extracts columns of genes from supplementary tables. Genes are given as human symbols even where the study used another organism, and not in the table's order.

Column: JAH3-4-e002254.nxml--Gene_Symbol
Caption: in the identification of 906 differentially expressed (fold change >2; P<0.0500) transcripts out of 2**3**  Top 10 Genes Up‐ and Downregulated in 2 yo Versus Juvenile RFH LeafletsUpregulatedCXCL14IL6NR4A3HSPA6DUSP5IL8FOXJ3FOSBFABP4SELEDownregulatedHBDHBA1/HBA2ADAMTS17POSTNDYNC1I2TNCETV6IFI44LCOL2A1ELN
Genes (19): CXCL8, TNC, ELN, FOXJ3, CXCL14, SELE, HBD, ETV6, NR4A3, HSPA6, DUSP5, FABP4, COL2A1, IFI44L, DYNC1I2, POSTN, FOSB, IL6, ADAMTS17
